Paper: PMC9845272
Source: Rummagene, which extracts columns of genes from supplementary tables. Genes are given as human symbols even where the study used another organism, and not in the table's order.

Column: Table2.DOCX-0-Genes
Caption: Click here for additional data file
Genes (78): BCL10 CDC34 CDC73 CTR9 DERL1 H2BC10 H2BC11 H2BC12 H2BC13 H2BC14 H2BC15 H2BC17 H2BC3 H2BC4 H2BC5 H2BC6 H2BC7 H2BC8 H2BC9 HLA-A HLTF LEO1 OTULIN PAF1 PCNA PEX10 PEX12 PEX13 PEX14 PEX2 PEX5 PRKDC RAD18 RNF144A RNF152 RNF181 RNF20 RNF40 RPS27A RRAGA RTF1 SELENOS SHPRH SKIC8 TMEM129 UBA1 UBA52 UBA6 UBB UBC UBE2A UBE2B UBE2C UBE2D1 UBE2D2 UBE2D3 UBE2E1 UBE2E3 UBE2G1 UBE2G2 UBE2H UBE2J2 UBE2K UBE2L3 UBE2N UBE2Q2 UBE2R2 UBE2S UBE2T UBE2V2 UBE2W UBE2Z UCHL3 USP5 USP7 USP9X VCP WAC
